Paper: PMC11596086
Source: Rummagene, which extracts columns of genes from supplementary tables. Genes are given as human symbols even where the study used another organism, and not in the table's order.

Column: supplementary_tables_bbae589.docx-39-Gene_target
Genes (48): ADD1 AMT APEH ARIH2 B3GLCT BAG5 BSN C3orf62 CCDC71 CDHR4 CELSR3 CKB COA8 DAG1 DALRD3 FBXW12 GMPPB GPX1 GRK4 HSPH1 HTT IHO1 INKA1 IP6K1 KLC1 KLHDC8B MARK3 MSANTD1 MST1R NCKIPSD NDUFAF3 NICN1 P4HTM PRKAR2A QRICH1 RBM6 RGS12 RHOA RNF123 TCTA TMA7 TRAIP TREX1 TRMT61A UBA7 WDR6 XRCC3 ZNF589

Column: supplementary_tables_bbae589.docx-41-protein_name
Genes (26): ADD1 AMT APEH BAG5 BSN CCDC71 CDHR4 CKB COA8 DAG1 DALRD3 GMPPB GRK4 HSPH1 HTT IP6K1 KLC1 MST1R NDUFAF3 NICN1 RGS12 RHOA RNF123 TRAIP TRMT61A WDR6

Column: supplementary_tables_bbae589.docx-42-Gene
Genes (105): ADD1 AGO2 AMT APEH BAG5 BCL11A BRCA1 BSN CASP8AP2 CCDC71 CCNG2 CDC25A CDC34 CDHR4 CEBPB CKB CNOT7 CREB1 DAG1 DDX59 EHF EP300 ESRRA ETS1 ETV1 ETV5 EZH2 FLI1 FOXM1 FOXO1 FOXP1 FUBP1 GABPA GRHL2 GTF2B HIF1A HIF3A HINFP HMGA1 HSF1 HSF2 HSPH1 HTT ILF3 JUN KAT2B KLC1 KLF2 KLF3 KLF5 LMNB2 MAFG MARK2 MST1R MXI1 MYB NCOA3 NFATC2 NFATC3 NFYA NICN1 NKX2-1 NR2E1 NR4A1 OSR1 PAN2 PATZ1 PAX3 PBX1 POLR2G PRPF4 PTBP1 RBL2 RELA RELB REST RHOA RUNX1 SLC2A3 SMAD2 SMAD3 SMAD7 SOX17 SOX2 SOX9 SP100 SRSF4 SSB STAT3 TARDBP TBL1XR1 TEAD4 TET2 TFDP1 TLX1 TOX TRAIP TRMT61A U2AF1 UBTF WDR6 XRCC5 ZIC2 ZNF148 ZNF165
